Gene lists read by software from the paper's tables and supplementary files (Rummagene). Names were converted to human gene symbols, whatever the organism studied; row order is not kept.

Genes (5): PIK3CA, EGFR, BRAF, NRAS, KRAS
Column: Table_1.XLSX-Sheet1-Unnamed_1
Caption: To validate the performance of PEAC on clinical samples (**Supplementary Table 5**)  The 37 mutations detected by PEAC system  Click here for additional data file

Paper: PMC8928926
